Paper: PMC7414732
Source: Rummagene, which extracts columns of genes from supplementary tables. Genes are given as human symbols even where the study used another organism, and not in the table's order.

Column: 12943_2020_1236_MOESM2_ESM.docx-0-Gene_Symbol
Caption: the risk of breast cancer is decreased among people with DS, we first downloaded chr**2**  Additional file 2 Table S1. The 10 downregulated HSA21 genes in the 112 pairs breast Cancer cohort from TCGA database. Table S2. The 11 upregulated HSA21 genes in the 112 pairs breast cancer cohort from TCGA database. Table S3. Correlation between RCAN1.4 expression and the clinicopathologic characteristics in BC patients. Table S4. Effect of factors on overall survival in BC patients in the univariate and multivariate cox regression model. Table S5. Primers used in RT-qPCR. Table S6. Oligonucleotide sequence of siRNAs. Table S7. Antibodies used in immunoblot
Genes (10): C2CD2, CLDN8, ERG, ETS2, ITSN1, PDE9A, RCAN1, RIPK4, S100B, TMPRSS2

Column: 12943_2020_1236_MOESM2_ESM.docx-1-Gene_Symbol
Genes (11): CHAF1B, CLIC6, DONSON, DOP1B, MIS18A, MX1, RSPH1, SLC37A1, TFF1, TFF3, TMPRSS3

Column: 12943_2020_1236_MOESM2_ESM.docx-6-Antibody
Genes (6): BRD4, GAPDH, PPP3CB, RCAN1, RUNX1, RUNX3
